Paper: PMC12731888
Gene lists read by software from the paper's tables and supplementary files (Rummagene). Names were converted to human gene symbols, whatever the organism studied; row order is not kept.

Column: cells-14-02013.nxml-Table_2-Name_of_Driver
Genes (5): MYC, ARID1A, TERT, APC, CDKN2A
